Gene lists read by software from the paper's tables and supplementary files (Rummagene). Names were converted to human gene symbols, whatever the organism studied; row order is not kept.

Genes (8): KRT1 KRT10 LCN1 LTF LYZ OPRPN PLA2G2A PRR4
Column: fimmu-15-1386344.nxml-Table_2-Gene_name

Genes (53): ALDH1A1 ANXA11 ANXA3 BIVM C9 CDSN CSMD1 CTSC CTSG DDOST DHX35 DKK4 DLST DSC3 DUT ELANE FEN1 FMOD G3BP1 GCNT3 GRIP1 IAH1 IGLL1 KERA KNG1 KRT16 KRT6B KRT76 KRT77 KRT9 MAP7D1 MSN MYDGF MYO1F NANS NOP58 RNASE7 RNH1 RPS10 RTN1 SCAND1 SEPTIN2 SH3RF2 SLC25A4 SNRPA1 SSBP1 STK11IP TARS1 TGM3 TRPM3 TTLL12 UQCRB VTN
Column: Table_1.docx-0-Gene_name

Paper: PMC11157006
